Source: Rummagene, which extracts columns of genes from supplementary tables. Genes are given as human symbols even where the study used another organism, and not in the table's order.

Genes (31): PCBP2 NFIC APH1A MED12 RBCK1 ERP29 HSPA13 ACIN1 ZC3H11A TLE5 R3HDM1 MSL3 C2orf69 LSM5 SORL1 NAV2 TSN BAZ1B VIPAS39 ZNF395 BAX SIN3A SUMO1 CBY1 WDR44 EEF1D SLC12A2 ST13 ATP2B1 KLHL28 COX15
Column: 12105_2024_1695_MOESM1_ESM.pdf-1-Unnamed_2

Genes (28): CYP51A1 EDEM3 FBXO30 SMAD7 TANK KLHL7 DMXL1 TDP2 NUDT15 SERAC1 TSLIG1 TSEN15 CFAP36 SNAP23 CCAR1 ENSA RDH11 VPS26A TMA7 TSNAX ATMIN SLC71A1 HERPUD2 RANGRF ROCK1 MBNL2 UFM1 CLIC4
Column: 12105_2024_1695_MOESM1_ESM.pdf-2-FAM241A

Paper: PMC11442960
